Gene lists read by software from the paper's tables and supplementary files (Rummagene). Names were converted to human gene symbols, whatever the organism studied; row order is not kept.

Genes (10): C12orf57 C2 C3 C4A C5 C6 C7 C9 PLAC8 SUPT20H
Column: 43018_2023_566_MOESM3_ESM.xlsx-Figure_1d-Figure_1d

Genes (15): AREG CCL3 CCL4 CCL4L2 CD7 CTLA4 CXCL13 DUSP4 GAPDH GZMB IFNG LAG3 POMT1 RGS1 TIGIT
Column: 43018_2023_Article_566.pdf-5-Unnamed_0

Genes (1415): ABHD17A ABLIM1 ACAT2 ACOT7 ACP5 ACTB ACTN1 ACTN4 ACTR3 ADAM10 ADAM8 ADAR ADGRE5 ADGRG1 ADNP ADRB2 ADSS2 AFF1 AGFG1 AGO2 AGPS AHI1 AHNAK AHNAK2 AHR AIF1 AKAP13 AKAP5 AKIRIN2 ALKBH7 ALOX5AP ALYREF ANAPC11 ANKHD1 ANKLE2 ANKRD10 ANKRD11 ANKRD28 ANKRD36 ANKRD36B ANKRD36C ANKRD44 ANLN ANP32B ANP32E ANXA1 ANXA2 ANXA5 AOAH AP1G1 AP2B1 AP3B1 APBA2 APEX1 APMAP APOBEC3C APOBEC3G APOL6 AQP3 ARAP2 AREG ARHGAP11A ARHGAP19 ARHGAP45 ARHGAP9 ARHGEF12 ARID1A ARID1B ARID2 ARID4B ARID5A ARID5B ARIH1 ARL4C ARL6IP1 ARL6IP6 ARMH1 ARPC2 ARPC5 ARPP19 ASCC3 ASF1B ASPM ASXL1 ASXL2 ATAD2 ATAD5 ATF3 ATF7IP ATF7IP2 ATM ATP11B ATP13A3 ATP1B3 ATP2A2 ATP2A3 ATP2B1 ATP2B4 ATP5MF ATP5PO ATP6V0C ATP8A1 ATXN1 ATXN2L AURKB AUTS2 AZIN1 B3GNT2 B4GALT1 BACH2 BAG3 BANF1 BARD1 BATF BAZ1B BCL2 BCL2L11 BCL3 BDP1 BHLHE40 BIN2 BIRC3 BIRC5 BIRC6 BLOC1S1 BLTP1 BPTF BRCA1 BRCA2 BRD2 BST2 BTAF1 BTF3 BTG1 BTG2 BTG3 BTN3A2 BUB1 BUB1B BUB3 C12orf57 C12orf75 C1orf162 C1orf21 CAB39 CACYBP CALM1 CALM2 CALM3 CALR CAMK4 CAND1 CAP1 CAPG CAPRIN1 CAPZA1 CARD16 CARHSP1 CASP3 CBFB CBLB CBX3 CBX5 CCDC14 CCDC167 CCDC82 CCL3 CCL4 CCL4L2 CCL5 CCNA2 CCNB2 CCND2 CCND3 CCNF CCNH CCNL1 CCP110 CCR7 CD2 CD200R1 CD27 CD300A CD38 CD3D CD3G CD44 CD48 CD55 CD63 CD69 CD7 CD70 CD74 CD81 CD82 CD8A CD8B CD96 CDC20 CDC25B CDC6 CDCA2 CDCA4 CDCA5 CDCA8 CDK1 CDK2 CDK2AP2 CDK4 CDK5RAP2 CDK6 CDKN1A CDKN1B CDKN2A CDKN3 CDT1 CEBPB CELF2 CEMIP2 CENPC CENPE CENPF CENPH CENPK CENPM CENPN CENPU CENPW CENPX CEP152 CEP192 CEP350 CEP55 CEP57 CFL1 CHAF1A CHD1 CHD2 CHD4 CHD8 CHEK1 CHMP1B CHMP7 CHORDC1 CHST11 CHST12 CIP2A CIRBP CISH CIT CITED2 CKAP2 CKAP2L CKAP5 CKLF CKS1B CKS2 CLEC2B CLEC2D CLIC1 CLIC5 CLK1 CLN6 CLSPN CLTC CMC1 CMIP CNOT1 CNOT2 CNOT9 CNTRL COMMD6 COMMD7 COTL1 COX4I1 COX5A COX7C COX8A CPD CREBZF CREM CRIP1 CRTAM CRYBG1 CSRNP1 CST7 CTCF CTDSPL2 CTLA4 CTNNB1 CTSA CTSC CTSD CTSW CX3CR1 CXCL13 CXCR4 CXCR6 CYBA CYRIB CYTH1 CYTIP DAZAP1 DCAF7 DCP2 DCXR DDB2 DDIT4 DDX11 DDX39A DDX39B DDX3X DDX3Y DEK DENND1B DEPDC1B DESI2 DGKA DGKH DHFR DHX15 DHX9 DIAPH1 DIAPH3 DLGAP5 DMTF1 DNAJA1 DNAJB1 DNAJB11 DNAJC1 DNAJC9 DNMT1 DNPH1 DOCK10 DOCK11 DOCK2 DOCK8 DRAP1 DSTN DTHD1 DTL DTX3L DTYMK DUSP1 DUSP10 DUSP16 DUSP2 DUSP21 DUSP4 DUSP5 DUT DYNC1H1 DYNC2I2 DYNLL1 DYRK1A E2F1 E2F7 ECT2 EED EEF1A1 EEF1B2 EEF1D EEF1G EEF2 EEIG2 EFHD2 EIF1 EIF2A EIF2AK2 EIF2S3 EIF3A EIF3E EIF3F EIF3H EIF3K EIF3L EIF4A1 EIF4A3 EIF4B EIF4G1 EIF4G2 ELAVL1 ELF1 ELK4 ELL2 EML4 EMP3 ENO1 ENTPD1 EP400 EPSTI1 ESCO2 ETF1 ETNK1 ETS1 EVI2A EVL EWSR1 EXOSC8 EZH2 EZR FABP5 FAF1 FAM111A FAM111B FAM120A FAM177A1 FAM3C FANCA FANCD2 FANCI FASLG FAU FBL FBXO32 FBXO5 FBXW7 FCGR3A FCMR FCRL3 FCRL6 FDPS FEN1 FGFBP2 FKBP1A FKBP5 FLNA FLT3LG FOS FOSB FOXM1 FOXO1 FOXP1 FRYL FTH1 FUBP1 FUS FUT8 FXYD5 G3BP2 GABARAPL1 GADD45B GALM GALNT2 GAPDH GBF1 GBP1 GBP2 GBP4 GBP5 GGA2 GIMAP1 GIMAP4 GIMAP7 GLCCI1 GLS GMNN GMPS GNA13 GNAS GNG2 GNG5 GNLY GNPTAB GOLGB1 GOLIM4 GPBP1 GPI GPR183 GPRIN3 GPSM3 GSK3B GSPT1 GSTP1 GTF2B GTF2I GTSE1 GUSB GYPC GZMA GZMB GZMH GZMK GZMM H1-10 H1-2 H1-3 H1-4 H1-5 H2AC11 H2AC12 H2AC16 H2AC20 H2AC6 H2AX H2AZ1 H2AZ2 H3-3B H3C2 H3C3 H3C4 H4C3 HACD3 HADH HAT1 HAUS3 HAVCR2 HBS1L HCFC1 HCST HDGF HDLBP HECTD4 HELLS HERC5 HERPUD1 HIF1A HIPK1 HIRIP3 HJURP HLA-A HLA-DMA HLA-DPA1 HLA-DPB1 HLA-DQA1 HLA-DQB1 HLA-DRA HLA-DRB1 HLA-DRB5 HLTF HMGA1 HMGB1 HMGB2 HMGB3 HMGN1 HMGN2 HNRNPA2B1 HNRNPA3 HNRNPAB HNRNPD HNRNPF HNRNPH1 HNRNPL HNRNPLL HNRNPR HNRNPU HNRNPUL2 HOPX HP1BP3 HPRT1 HSP90AA1 HSP90AB1 HSPA1A HSPA1B HSPA5 HSPA8 HSPB1 HSPD1 HSPE1 HSPH1 HUWE1 ICMT ICOS ID2 IDH2 IDS IER2 IER5 IER5L IFI16 IFI27L2 IFI6 IFITM1 IFITM2 IFNG IFT25 IGF2R IGFLR1 IKZF3 IL21R IL2RB IL2RG IL32 IL6ST IL7R ILF3 IMPDH2 INCENP INTS6 IPO7 IPO9 IQGAP1 IRF1 IRF4 IRF9 ISG15 ISG20 ITGA1 ITGA6 ITGAE ITGAL ITGAM ITGB1 ITGB2 ITM2A ITM2C ITPR1 IVNS1ABP JAK3 JAML JMJD1C JMJD6 JPT1 JUN JUNB JUND KANSL1 KAT6A KDM6A KHDRBS1 KIF11 KIF14 KIF15 KIF20B KIF21A KIF22 KIF23 KIF2C KIF4A KIF5B KIFC1 KIR2DL4 KLF2 KLF3 KLF6 KLRB1 KLRC2 KLRC4 KLRD1 KLRG1 KLRK1 KMT2A KMT2C KNL1 KNTC1 KPNA2 KPNB1 KRT86 LAG3 LAIR2 LASP1 LAYN LBR LCP1 LCP2 LDHA LDHB LDLRAD4 LDLRAP1 LEF1 LEPROTL1 LGALS3 LIG1 LIMD2 LIME1 LIMS1 LIN54 LMNA LMNB1 LMNB2 LMO4 LNPEP LRBA LRRFIP1 LSM4 LSP1 LTB LUC7L2 LY6E LYAR LYST MACF1 MACROH2A1 MAD2L1 MAD2L2 MAL MAML2 MAP1LC3B MAP3K2 MAP4 MAPK1 MASTL MATK MAZ MBNL1 MCL1 MCM2 MCM3 MCM4 MCM5 MCM6 MCM7 MCMBP MCTP2 MCUB MDFIC MDM2 MED14 MELK METRNL MFSD6 MGAT4A MIF MIS18BP1 MKI67 MPHOSPH9 MRTFA MSH2 MSH6 MSI2 MSN MT-ATP6 MT-ATP8 MT-CO1 MT-CO2 MT-CO3 MT-CYB MT-ND4 MT-ND5 MT-ND6 MT1X MT2A MTHFD1 MTHFD2 MX1 MYADM MYBL1 MYBL2 MYC MYH9 MYL6 MYO1F MYO9B MZT1 N4BP1 N4BP2 NAA16 NAA50 NAB1 NACA NAMPT NAP1L1 NAP1L4 NASP NBL1 NCAPD2 NCAPD3 NCAPG NCAPG2 NCAPH NCAPH2 NCK2 NCOA2 NCOR1 NCOR2 NDC80 NDFIP1 NDUFA13 NDUFS5 NEDD9 NEK7 NELL2 NFAT5 NFATC2IP NFKB1 NFKBIA NFKBIZ NHERF1 NIBAN1 NIN NIPBL NKG7 NKTR NNT NONO NOP10 NOP53 NOP58 NOSIP NPEPPS NPM1 NR3C1 NR4A1 NR4A2 NR4A3 NRDC NSA2 NSD1 NSD2 NSD3 NUCB2 NUCKS1 NUDC NUDT1 NUDT21 NUF2 NUFIP2 NUMA1 NUP153 NUP210 NUP50 NUP58 NUP98 NUSAP1 OAS2 OAS3 OASL OAZ1 ODF2 OGA ORC6 OSBPL3 OSBPL8 OTULIN OXCT1 OXNAD1 OXSR1 P2RY8 PA2G4 PABPC1 PAFAH1B1 PAG1 PARK7 PARP1 PARP14 PARP9 PASK PAXBP1 PBRM1 PCED1B PCLAF PCM1 PCNA PCNT PCNX1 PDCD1 PDCD11 PDCD4 PDCL3 PDE3B PDE4B PDE4D PDE4DIP PDE7A PDIA6 PDS5A PDS5B PELI1 PER1 PFDN5 PFKFB3 PFN1 PGAM1 PGK1 PHF19 PHF20L1 PHIP PHLDA1 PHTF2 PI4K2B PIK3IP1 PIM1 PIM3 PKM PKMYT1 PLAC8 PLEK PLEK2 PLK3 PLP2 PLPP1 PLSCR1 PMAIP1 PNISR PNN PNRC1 POLE POLH POLQ POLR1E POLR2A POMP PPDPF PPM1G PPP1R12A PPP1R14B PPP1R15A PPP1R16B PPP3CA PPP4R3A PRC1 PRDM1 PRDM11 PRDX1 PRDX3 PRDX5 PRDX6 PRF1 PRKAR1A PRKCH PRKD3 PRKDC PRMT2 PRP4K PRPF40A PRPF8 PRPSAP1 PRRC2A PRRC2C PRSS23 PSIP1 PSMA2 PSMA7 PSMB2 PSMB3 PSMB8 PSMB9 PSMC3 PSMD1 PSMD14 PSME2 PTBP1 PTBP3 PTGDR PTGER4 PTMA PTMS PTP4A2 PTPN11 PTPN22 PTPN7 PTPRC PTPRJ PTTG1 PUM2 PXN PYHIN1 QKI RAB11FIP1 RAB27A RAB3GAP1 RAB8B RABAC1 RABL6 RAC2 RACGAP1 RACK1 RAD21 RAD51AP1 RAF1 RALA RALGAPA1 RALY RAN RANBP1 RANBP2 RANBP9 RANGAP1 RAP1B RAPGEF1 RAPGEF6 RASA1 RASA2 RASGEF1B RASGRP2 RAVER1 RBBP4 RBBP7 RBBP8 RBL1 RBL2 RBM15 RBM17 RBM25 RBM8A RBPJ RCAN3 RCC2 RCOR1 RECQL REL REV3L RFC1 RFC4 RFTN1 RGCC RGS1 RGS10 RGS11 RGS2 RHEB RHOA RHOB RHOC RHOH RIF1 RIN3 RIPOR2 RLF RMND5A RNASEK RNF19A RNF213 RNF4 ROCK1 ROCK2 ROMO1 RORA RPA1 RPA3 RPL10 RPL10A RPL11 RPL12 RPL13 RPL13A RPL14 RPL15 RPL17 RPL18 RPL18A RPL19 RPL21 RPL22 RPL23 RPL24 RPL26 RPL27 RPL28 RPL29 RPL3 RPL30 RPL31 RPL32 RPL34 RPL35 RPL35A RPL36 RPL36A RPL37 RPL37A RPL38 RPL39 RPL4 RPL41 RPL5 RPL6 RPL7 RPL7A RPL8 RPL9 RPLP0 RPLP1 RPLP2 RPS10 RPS11 RPS12 RPS13 RPS14 RPS15 RPS15A RPS16 RPS17 RPS18 RPS2 RPS20 RPS21 RPS23 RPS24 RPS25 RPS26 RPS27A RPS28 RPS29 RPS3 RPS3A RPS4X RPS4Y1 RPS5 RPS6 RPS6KA3 RPS7 RPS8 RPS9 RPSA RRM1 RRM2 RRP7A RSL1D1 RSRC2 RTN3 RUNX2 RUNX3 S100A10 S100A11 S100A4 S100A6 S100B S1PR5 SACM1L SAE1 SAFB SAMD3 SAMD9 SAMHD1 SAMSN1 SAP30 SARAF SAT1 SATB1 SCAF11 SCLT1 SDCBP SEL1L3 SELENOK SELL SEM1 SEMA4D SEPTIN7 SERINC5 SERTAD1 SET SETD2 SETX SF3B1 SF3B2 SF3B3 SFMBT2 SFPQ SGMS1 SGO1 SGO2 SH2D2A SH3BGRL3 SH3BP5 SH3YL1 SHCBP1 SIK2 SIK3 SIN3A SIRPG SIT1 SIVA1 SKA2 SKIL SLA SLA2 SLBP SLC1A4 SLC1A5 SLC20A1 SLC25A24 SLC25A5 SLC25A51 SLC25A6 SLC2A3 SLC38A2 SLC3A2 SLC4A7 SLC5A3 SLC7A1 SLC7A5 SLF1 SLF2 SLFN5 SLTM SMAD7 SMARCA2 SMARCA5 SMARCC1 SMC1A SMC2 SMC3 SMC4 SMC5 SMCHD1 SMDT1 SMG1 SNAP47 SNRNP200 SNRNP25 SNRPB SNRPD1 SNX5 SNX9 SOCS1 SOD1 SON SORL1 SP100 SP140 SP3 SPAG5 SPAG9 SPATA13 SPATS2L SPC25 SPEN SPIDR SPINT2 SPN SPOCK2 SPON2 SPPL2A SPRY1 SPTAN1 SPTBN1 SQSTM1 SREK1 SRGAP3 SRGN SRI SRPK1 SRRM2 SRSF1 SRSF10 SRSF11 SRSF2 SRSF3 SRSF4 SRSF7 SSBP4 SSRP1 ST13 STAG1 STAG2 STAT1 STAT3 STIL STIP1 STK17A STK17B STK24 STMN1 STOM SUB1 SUCO SUGP2 SUN2 SUPT16H SURF4 SUZ12 SYNCRIP SYNE1 SYNE2 SYNGR2 SYT11 SYTL3 TACC1 TACC3 TAF15 TAGLN2 TALDO1 TANK TAP1 TAPBP TBC1D1 TBC1D10B TBC1D2B TBCA TBL1XR1 TBX21 TCERG1 TCF19 TCF7 TCP1 TENT5C TESPA1 TFDP1 TFRC TGFB1 TGFBR2 TGFBR3 TGIF1 THEM4 THEMIS THRAP3 TIGIT TIMELESS TK1 TLE5 TLN1 TM9SF2 TMEM106C TMEM123 TMEM131 TMOD3 TMPO TMSB4X TNF TNFAIP3 TNFRSF1B TNFRSF9 TNFSF8 TNFSF9 TNIP3 TOP1 TOP2A TOPBP1 TOX TPI1 TPM4 TPR TPST2 TPT1 TPX2 TRA2B TRABD2A TRAF3IP3 TRAF5 TRAT1 TRIM28 TRIP12 TROAP TRPM7 TSC22D3 TSPAN32 TSPYL2 TTC38 TTC7A TTF2 TUBA1B TUBA1C TUBA4A TUBB TUBB4B TXK TXLNA TXNIP TYMP TYMS UBA2 UBA52 UBALD2 UBASH3B UBB UBC UBE2A UBE2C UBE2K UBE2L6 UBE2S UBE2T UBN1 UBR4 UBR5 UBR7 UBXN4 UCP2 UHRF1 UQCRB USP1 USP14 USP22 USP34 USP36 USP37 USP47 USP48 USP9X USP9Y UTRN UXT VCAM1 VDAC1 VIM VMP1 VPS13A VPS13C VPS37B VRK1 WAPL WDHD1 WDR1 WDR76 WEE1 WHRN WNK1 XBP1 XPO1 XRCC5 XRN1 YEATS4 YPEL5 YWHAE YWHAH YWHAQ YWHAZ ZBTB1 ZC3H12A ZDHHC20 ZEB2 ZFAND5 ZFP36 ZFP36L1 ZFP36L2 ZFP91 ZNF217 ZNF331 ZNF367 ZNF638 ZNF644 ZNRF1 ZWINT
Column: 43018_2023_566_MOESM2_ESM.xlsx-1B-Supplementary_Table_1B_CD8_cluster-specific_genes_related_to_Fig_1
Caption: RNA and protein expression at the single-cell and bulk population levels (Extended Data Fig. **1a**)  Supplementary Tables 1–5

Genes (1406): ABHD17A ABLIM1 ACAT2 ACOT7 ACP5 ACTB ACTN1 ACTN4 ACTR3 ADAM10 ADAM8 ADAR ADGRE5 ADGRG1 ADNP ADRB2 ADSS2 AFF1 AGFG1 AGO2 AGPS AHI1 AHNAK AHR AIF1 AKAP13 AKAP5 AKIRIN2 ALKBH7 ALOX5AP ALYREF ANAPC11 ANKHD1 ANKLE2 ANKRD10 ANKRD11 ANKRD28 ANKRD36 ANKRD36B ANKRD36C ANKRD44 ANLN ANP32B ANP32E ANXA1 ANXA2 ANXA5 AOAH AP1G1 AP2B1 AP3B1 APBA2 APEX1 APMAP APOBEC3C APOBEC3G APOL6 AQP3 ARAP2 AREG ARHGAP11A ARHGAP19 ARHGAP45 ARHGAP9 ARHGEF12 ARID1A ARID1B ARID2 ARID4B ARID5A ARID5B ARIH1 ARL4C ARL6IP1 ARL6IP6 ARMH1 ARPC2 ARPC5 ARPP19 ASCC3 ASF1B ASPM ASXL1 ASXL2 ATAD2 ATAD5 ATF3 ATF7IP ATF7IP2 ATM ATP11B ATP13A3 ATP1B3 ATP2A2 ATP2A3 ATP2B1 ATP2B4 ATP5MF ATP5PO ATP6V0C ATP8A1 ATXN1 ATXN2L AURKB AUTS2 AZIN1 B3GNT2 B4GALT1 BACH2 BAG3 BANF1 BARD1 BATF BAZ1B BCL2 BCL2L11 BCL3 BDP1 BHLHE40 BIN2 BIRC3 BIRC5 BIRC6 BLOC1S1 BLTP1 BPTF BRCA1 BRCA2 BRD2 BST2 BTAF1 BTF3 BTG1 BTG2 BTG3 BTN3A2 BUB1 BUB1B BUB3 C12orf57 C12orf75 C1orf162 C1orf21 CAB39 CACYBP CALM1 CALM2 CALM3 CALR CAMK4 CAND1 CAP1 CAPG CAPRIN1 CAPZA1 CARD16 CARHSP1 CASP3 CBFB CBLB CBX3 CBX5 CCDC14 CCDC167 CCDC82 CCL3 CCL4 CCL4L2 CCL5 CCNA2 CCNB2 CCND2 CCND3 CCNF CCNH CCNL1 CCP110 CCR7 CD2 CD200R1 CD27 CD300A CD38 CD3D CD3G CD44 CD48 CD55 CD63 CD69 CD7 CD70 CD74 CD81 CD82 CD8A CD8B CD96 CDC20 CDC25B CDC6 CDCA2 CDCA4 CDCA5 CDCA8 CDK1 CDK2 CDK2AP2 CDK4 CDK5RAP2 CDK6 CDKN1A CDKN1B CDKN2A CDKN3 CDT1 CEBPB CELF2 CEMIP2 CENPC CENPE CENPF CENPH CENPK CENPM CENPN CENPU CENPW CENPX CEP152 CEP192 CEP350 CEP55 CEP57 CFL1 CHAF1A CHD1 CHD2 CHD4 CHD8 CHEK1 CHMP1B CHMP7 CHORDC1 CHST11 CHST12 CIP2A CIRBP CISH CIT CITED2 CKAP2 CKAP2L CKAP5 CKLF CKS1B CKS2 CLEC2B CLEC2D CLIC1 CLIC5 CLK1 CLN6 CLSPN CLTC CMC1 CMIP CNOT1 CNOT2 CNOT9 CNTRL COMMD6 COMMD7 COTL1 COX4I1 COX5A COX7C COX8A CPD CREBZF CREM CRIP1 CRTAM CRYBG1 CSRNP1 CST7 CTCF CTDSPL2 CTLA4 CTNNB1 CTSA CTSC CTSD CTSW CX3CR1 CXCL13 CXCR4 CXCR6 CYBA CYRIB CYTH1 CYTIP DAZAP1 DCAF7 DCP2 DCXR DDB2 DDIT4 DDX11 DDX39A DDX39B DDX3X DDX3Y DEK DENND1B DEPDC1B DESI2 DGKA DGKH DHFR DHX15 DHX9 DIAPH1 DIAPH3 DLGAP5 DMTF1 DNAJA1 DNAJB1 DNAJC1 DNAJC9 DNMT1 DNPH1 DOCK10 DOCK11 DOCK2 DOCK8 DRAP1 DSTN DTHD1 DTL DTX3L DTYMK DUSP1 DUSP10 DUSP16 DUSP2 DUSP4 DUSP5 DUT DYNC1H1 DYNC2I2 DYNLL1 DYRK1A E2F1 E2F7 ECT2 EED EEF1A1 EEF1B2 EEF1D EEF1G EEF2 EEIG2 EFHD2 EIF1 EIF2A EIF2AK2 EIF2S3 EIF3A EIF3E EIF3F EIF3H EIF3K EIF3L EIF4A1 EIF4A3 EIF4B EIF4G1 EIF4G2 ELAVL1 ELF1 ELK4 ELL2 EML4 EMP3 ENO1 ENTPD1 EP400 EPSTI1 ESCO2 ETF1 ETNK1 ETS1 EVI2A EVL EWSR1 EXOSC8 EZH2 EZR FABP5 FAF1 FAM111A FAM111B FAM120A FAM177A1 FAM3C FANCA FANCD2 FANCI FASLG FAU FBL FBXO32 FBXO5 FBXW7 FCGR3A FCMR FCRL3 FCRL6 FDPS FEN1 FGFBP2 FKBP1A FKBP5 FLNA FLT3LG FOS FOSB FOXM1 FOXO1 FOXP1 FRYL FTH1 FUBP1 FUS FUT8 FXYD5 G3BP2 GABARAPL1 GADD45B GALM GALNT2 GAPDH GBF1 GBP1 GBP2 GBP4 GBP5 GGA2 GIMAP1 GIMAP4 GIMAP7 GLCCI1 GLS GMNN GMPS GNA13 GNAS GNG2 GNG5 GNLY GNPTAB GOLGB1 GOLIM4 GPBP1 GPI GPR183 GPRIN3 GPSM3 GSK3B GSPT1 GSTP1 GTF2B GTF2I GTSE1 GUSB GYPC GZMA GZMB GZMH GZMK GZMM H1-10 H1-2 H1-3 H1-4 H1-5 H2AC11 H2AC12 H2AC16 H2AC20 H2AC6 H2AX H2AZ1 H2AZ2 H3-3B H3C2 H3C3 H3C4 H4C3 HACD3 HADH HAT1 HAUS3 HAVCR2 HBS1L HCFC1 HCST HDGF HDLBP HECTD4 HELLS HERC5 HERPUD1 HIF1A HIPK1 HIRIP3 HJURP HLA-A HLA-DMA HLA-DPA1 HLA-DPB1 HLA-DQA1 HLA-DQB1 HLA-DRA HLA-DRB1 HLA-DRB5 HLTF HMGA1 HMGB1 HMGB2 HMGB3 HMGN1 HMGN2 HNRNPA2B1 HNRNPA3 HNRNPAB HNRNPD HNRNPF HNRNPH1 HNRNPL HNRNPLL HNRNPR HNRNPU HNRNPUL2 HOPX HP1BP3 HPRT1 HSP90AA1 HSP90AB1 HSPA1A HSPA1B HSPA5 HSPA8 HSPB1 HSPD1 HSPE1 HSPH1 HUWE1 ICMT ICOS ID2 IDH2 IDS IER2 IER5 IER5L IFI16 IFI27L2 IFI6 IFITM1 IFITM2 IFNG IFT25 IGF2R IGFLR1 IKZF3 IL21R IL2RB IL2RG IL32 IL6ST IL7R ILF3 IMPDH2 INCENP INTS6 IPO7 IPO9 IQGAP1 IRF1 IRF4 IRF9 ISG15 ISG20 ITGA1 ITGA6 ITGAE ITGAL ITGAM ITGB1 ITGB2 ITM2A ITM2C ITPR1 IVNS1ABP JAK3 JAML JMJD1C JMJD6 JPT1 JUN JUNB JUND KANSL1 KAT6A KDM6A KHDRBS1 KIF11 KIF14 KIF15 KIF20B KIF21A KIF22 KIF23 KIF2C KIF4A KIF5B KIFC1 KIR2DL4 KLF2 KLF3 KLF6 KLRB1 KLRC2 KLRC4 KLRD1 KLRG1 KLRK1 KMT2A KMT2C KNL1 KNTC1 KPNA2 KPNB1 KRT86 LAG3 LAIR2 LASP1 LAYN LBR LCP1 LCP2 LDHA LDHB LDLRAD4 LDLRAP1 LEF1 LEPROTL1 LGALS3 LIG1 LIMD2 LIME1 LIMS1 LIN54 LMNA LMNB1 LMNB2 LMO4 LNPEP LRBA LRRFIP1 LSM4 LSP1 LTB LUC7L2 LY6E LYAR LYST MACF1 MACROH2A1 MAD2L1 MAD2L2 MAL MAML2 MAP1LC3B MAP3K2 MAP4 MAPK1 MASTL MATK MAZ MBNL1 MCL1 MCM2 MCM3 MCM4 MCM5 MCM6 MCM7 MCMBP MCTP2 MCUB MDFIC MDM2 MED14 MELK METRNL MFSD6 MGAT4A MIF MIS18BP1 MKI67 MPHOSPH9 MRTFA MSH2 MSH6 MSI2 MSN MT-ATP6 MT-ATP8 MT-CO1 MT-CO2 MT-CO3 MT-CYB MT-ND4 MT-ND5 MT-ND6 MT1X MT2A MTHFD1 MTHFD2 MX1 MYADM MYBL1 MYBL2 MYC MYH9 MYL6 MYO1F MYO9B MZT1 N4BP1 N4BP2 NAA16 NAA50 NAB1 NACA NAMPT NAP1L1 NAP1L4 NASP NBL1 NCAPD2 NCAPD3 NCAPG NCAPG2 NCAPH NCAPH2 NCK2 NCOA2 NCOR1 NCOR2 NDC80 NDFIP1 NDUFA13 NDUFS5 NEDD9 NEK7 NELL2 NFAT5 NFATC2IP NFKB1 NFKBIA NFKBIZ NHERF1 NIBAN1 NIN NIPBL NKG7 NKTR NNT NONO NOP10 NOP53 NOP58 NOSIP NPEPPS NPM1 NR3C1 NR4A1 NR4A2 NR4A3 NRDC NSA2 NSD1 NSD2 NSD3 NUCB2 NUCKS1 NUDC NUDT1 NUDT21 NUF2 NUFIP2 NUMA1 NUP153 NUP210 NUP50 NUP58 NUP98 NUSAP1 OAS2 OAS3 OASL OAZ1 ODF2 OGA ORC6 OSBPL3 OSBPL8 OTULIN OXCT1 OXNAD1 OXSR1 P2RY8 PA2G4 PABPC1 PAFAH1B1 PAG1 PARK7 PARP1 PARP14 PARP9 PASK PAXBP1 PBRM1 PCED1B PCLAF PCM1 PCNA PCNT PCNX1 PDCD1 PDCD4 PDCL3 PDE3B PDE4B PDE4D PDE4DIP PDE7A PDIA6 PDS5A PDS5B PELI1 PER1 PFDN5 PFKFB3 PFN1 PGAM1 PGK1 PHF19 PHF20L1 PHIP PHLDA1 PHTF2 PI4K2B PIK3IP1 PIM1 PIM3 PKM PKMYT1 PLAC8 PLEK PLK3 PLP2 PLPP1 PLSCR1 PMAIP1 PNISR PNN PNRC1 POLE POLH POLQ POLR1E POLR2A POMP PPDPF PPM1G PPP1R12A PPP1R14B PPP1R15A PPP1R16B PPP3CA PPP4R3A PRC1 PRDM1 PRDX1 PRDX3 PRDX5 PRDX6 PRF1 PRKAR1A PRKCH PRKD3 PRKDC PRMT2 PRP4K PRPF40A PRPF8 PRPSAP1 PRRC2A PRRC2C PRSS23 PSIP1 PSMA2 PSMA7 PSMB2 PSMB3 PSMB8 PSMB9 PSMC3 PSMD1 PSMD14 PSME2 PTBP1 PTBP3 PTGDR PTGER4 PTMA PTMS PTP4A2 PTPN11 PTPN22 PTPN7 PTPRC PTPRJ PTTG1 PUM2 PXN PYHIN1 QKI RAB11FIP1 RAB27A RAB3GAP1 RAB8B RABAC1 RABL6 RAC2 RACGAP1 RACK1 RAD21 RAD51AP1 RAF1 RALA RALGAPA1 RALY RAN RANBP1 RANBP2 RANBP9 RANGAP1 RAP1B RAPGEF1 RAPGEF6 RASA1 RASA2 RASGEF1B RASGRP2 RAVER1 RBBP4 RBBP7 RBBP8 RBL1 RBL2 RBM15 RBM17 RBM25 RBM8A RBPJ RCAN3 RCC2 RCOR1 RECQL REL REV3L RFC1 RFC4 RFTN1 RGCC RGS1 RGS10 RGS2 RHEB RHOA RHOB RHOC RHOH RIF1 RIN3 RIPOR2 RLF RMND5A RNASEK RNF19A RNF213 RNF4 ROCK1 ROCK2 ROMO1 RORA RPA1 RPA3 RPL10 RPL10A RPL11 RPL12 RPL13 RPL13A RPL14 RPL15 RPL17 RPL18 RPL18A RPL19 RPL21 RPL22 RPL23 RPL24 RPL26 RPL27 RPL28 RPL29 RPL3 RPL30 RPL31 RPL32 RPL34 RPL35 RPL35A RPL36 RPL36A RPL37 RPL37A RPL38 RPL39 RPL4 RPL41 RPL5 RPL6 RPL7 RPL7A RPL8 RPL9 RPLP0 RPLP1 RPLP2 RPS10 RPS11 RPS12 RPS13 RPS14 RPS15 RPS15A RPS16 RPS17 RPS18 RPS2 RPS20 RPS21 RPS23 RPS24 RPS25 RPS26 RPS27A RPS28 RPS29 RPS3 RPS3A RPS4X RPS4Y1 RPS5 RPS6 RPS6KA3 RPS7 RPS8 RPS9 RPSA RRM1 RRM2 RRP7A RSL1D1 RSRC2 RTN3 RUNX2 RUNX3 S100A10 S100A11 S100A4 S100A6 S100B S1PR5 SACM1L SAE1 SAFB SAMD3 SAMD9 SAMHD1 SAMSN1 SAP30 SARAF SAT1 SATB1 SCAF11 SCLT1 SDCBP SEL1L3 SELENOK SELL SEM1 SEMA4D SEPTIN7 SERINC5 SERTAD1 SET SETD2 SETX SF3B1 SF3B2 SF3B3 SFMBT2 SFPQ SGMS1 SGO1 SGO2 SH2D2A SH3BGRL3 SH3BP5 SH3YL1 SHCBP1 SIK2 SIK3 SIN3A SIRPG SIT1 SIVA1 SKA2 SKIL SLA SLA2 SLBP SLC1A4 SLC1A5 SLC20A1 SLC25A24 SLC25A5 SLC25A6 SLC2A3 SLC38A2 SLC3A2 SLC4A7 SLC5A3 SLC7A1 SLC7A5 SLF1 SLF2 SLFN5 SLTM SMAD7 SMARCA2 SMARCA5 SMARCC1 SMC1A SMC2 SMC3 SMC4 SMC5 SMCHD1 SMDT1 SMG1 SNAP47 SNRNP200 SNRNP25 SNRPB SNRPD1 SNX5 SNX9 SOCS1 SOD1 SON SORL1 SP100 SP140 SP3 SPAG5 SPAG9 SPATA13 SPATS2L SPC25 SPEN SPIDR SPINT2 SPN SPOCK2 SPON2 SPPL2A SPRY1 SPTAN1 SPTBN1 SQSTM1 SREK1 SRGAP3 SRGN SRI SRPK1 SRRM2 SRSF1 SRSF10 SRSF11 SRSF2 SRSF3 SRSF4 SRSF7 SSBP4 SSRP1 ST13 STAG1 STAG2 STAT1 STAT3 STIL STIP1 STK17A STK17B STK24 STMN1 STOM SUB1 SUCO SUGP2 SUN2 SUPT16H SURF4 SUZ12 SYNCRIP SYNE1 SYNE2 SYNGR2 SYT11 SYTL3 TACC1 TACC3 TAF15 TAGLN2 TALDO1 TANK TAP1 TAPBP TBC1D1 TBC1D10B TBC1D2B TBCA TBL1XR1 TBX21 TCERG1 TCF19 TCF7 TCP1 TENT5C TESPA1 TFDP1 TFRC TGFB1 TGFBR2 TGFBR3 TGIF1 THEM4 THEMIS THRAP3 TIGIT TIMELESS TK1 TLE5 TLN1 TM9SF2 TMEM106C TMEM123 TMEM131 TMOD3 TMPO TMSB4X TNF TNFAIP3 TNFRSF1B TNFRSF9 TNFSF8 TNFSF9 TNIP3 TOP1 TOP2A TOPBP1 TOX TPI1 TPM4 TPR TPST2 TPT1 TPX2 TRA2B TRABD2A TRAF3IP3 TRAF5 TRAT1 TRIM28 TRIP12 TROAP TRPM7 TSC22D3 TSPAN32 TSPYL2 TTC38 TTC7A TTF2 TUBA1B TUBA1C TUBA4A TUBB TUBB4B TXK TXLNA TXNIP TYMP TYMS UBA2 UBA52 UBALD2 UBASH3B UBB UBC UBE2A UBE2C UBE2L6 UBE2S UBE2T UBN1 UBR4 UBR5 UBR7 UBXN4 UCP2 UHRF1 UQCRB USP1 USP14 USP22 USP34 USP36 USP37 USP47 USP48 USP9X USP9Y UTRN UXT VCAM1 VDAC1 VIM VMP1 VPS13A VPS13C VPS37B VRK1 WAPL WDHD1 WDR1 WDR76 WEE1 WHRN WNK1 XBP1 XPO1 XRCC5 XRN1 YEATS4 YPEL5 YWHAE YWHAH YWHAQ YWHAZ ZBTB1 ZC3H12A ZDHHC20 ZEB2 ZFAND5 ZFP36 ZFP36L1 ZFP36L2 ZFP91 ZNF217 ZNF331 ZNF367 ZNF638 ZNF644 ZNRF1 ZWINT
Column: 43018_2023_566_MOESM2_ESM.xlsx-1B-Unnamed_7
Caption: RNA and protein expression at the single-cell and bulk population levels (Extended Data Fig. **1a**)  Supplementary Tables 1–5

Genes (8): CXCL13 ENTPD1 HAVCR2 ITGAE LAG3 PDCD1 TNFRSF18 TNFRSF9
Column: 43018_2023_566_MOESM2_ESM.xlsx-1C-Supplementary_Table_1C_Neoantigen-reactive_CD8_T_cell_gene_signatures_related_to_Fig_1
Caption: RNA and protein expression at the single-cell and bulk population levels (Extended Data Fig. **1a**)  Supplementary Tables 1–5

Genes (19): BATF CTLA4 CXCL13 ENTPD1 GBP5 GEM GNA15 GNLY GPR25 HAVCR2 ITGAE PDCD1 PRDM1 RBPJ TIGIT TNFRSF9 TNS3 TOX2 ZNF683
Column: 43018_2023_566_MOESM2_ESM.xlsx-1C-Unnamed_1
Caption: RNA and protein expression at the single-cell and bulk population levels (Extended Data Fig. **1a**)  Supplementary Tables 1–5

Genes (38): ABI3 ACP5 ADGRG1 ASB2 ATP10D CARS1 CCL4 CD70 CD8A CD8B CLIC3 CTSW CXCL13 CXCR6 ENTPD1 GALNT2 GPR68 GZMB HLA-DMA HMOX1 HTRA1 ITGB7 KIR2DL4 LAG3 LAYN LRRN3 NDFIP2 NKG7 NSMCE1 PCED1B PDCD1 PLEKHF1 PLPP1 PRF1 PTMS PTPRCAP SLC1A4 TOX
Column: 43018_2023_566_MOESM2_ESM.xlsx-1C-Unnamed_2
Caption: RNA and protein expression at the single-cell and bulk population levels (Extended Data Fig. **1a**)  Supplementary Tables 1–5

Genes (19): ANKS1B ASB2 BATF CD27 CD70 CXCL13 ENTPD1 GZMH HAVCR2 HMOX1 LAYN LRRN3 NHS PDCD1 SIRPG TIGIT TMEM121 TNFRSF9 TTN
Column: 43018_2023_566_MOESM2_ESM.xlsx-1C-Unnamed_3
Caption: RNA and protein expression at the single-cell and bulk population levels (Extended Data Fig. **1a**)  Supplementary Tables 1–5

Genes (71): ABHD6 ACP5 ADGRG1 AFAP1L2 AKAP5 CAV1 CCDC50 CD27 CD38 CD70 CDKN2A CHST12 CKS1B CLIC3 CSF1 CTLA4 CXCL13 CXCR6 DNPH1 ELAPOR1 ENTPD1 FAM3C FXYD2 GALNT2 GEM GNG4 GOLIM4 HAVCR2 HIPK2 HLA-DMA HLA-DPA1 HLA-DQA1 HLA-DRA HLA-DRB1 HMOX1 HOPX IGFLR1 INPP5F KRT86 LAG3 LAYN LMCD1 LSP1 MCM5 MS4A6A MTSS1 MYL6B MYO1E NMB NUDT1 NUSAP1 PDCD1 PLPP1 PON2 PRF1 PTMS PYCARD RDH10 SIT1 SLC1A4 SLC2A8 SNAP47 TNFSF4 TNS3 TOX TOX2 TSHZ2 TUBB TYMS VCAM1 ZBED2
Column: 43018_2023_566_MOESM2_ESM.xlsx-1C-Unnamed_4
Caption: RNA and protein expression at the single-cell and bulk population levels (Extended Data Fig. **1a**)  Supplementary Tables 1–5

Genes (247): A2M ACTN1 ADGRG1 ANKRD55 AOAH APOE AREG ATF3 ATP1B3 BHLHE40 BTG2 C1QB C3 CAPG CCL20 CCL3 CCL4 CCL4L2 CCL5 CCR2 CCR4 CCR5 CCR6 CCR7 CD244 CD4 CD40LG CD83 CD8A CD8B CDK1 CDKN1A CEMIP2 CHI3L1 CISH CKS2 CLU COTL1 CREM CRTAM CSF1 CSRNP1 CST7 CTLA4 CTSL CTSW CX3CR1 CXCL13 CXCL8 CXCR4 CXCR6 DDX3Y DNAJA1 DNAJB1 DUSP1 DUSP10 DUSP2 DUSP4 DUSP5 DUSP6 EFHD2 EGR1 EGR2 EIF4A3 ELL2 ENC1 ENTPD1 EPAS1 ERRFI1 F2R F5 FABP5 FAM156A FASLG FCGR3A FCRL3 FCRL6 FGFBP2 FGR FLNA FN1 FOS FOSB FOSL2 FRMD4B FTH1 GABARAPL1 GEM GFAP GFPT2 GNA15 GNAI2 GNLY GPNMB GPR132 GPR183 GSTM1 GZMA GZMB GZMH GZMK HAVCR2 HBA2 HBB HLA-DQA1 HLA-DQB1 HLA-DRA HLA-DRB1 HLA-DRB5 HSPA1A HSPA1B HSPA2 HSPA6 HSPH1 ICOS IER2 IER5 IFI27 IFI44L IFIT3 IFNG IL1B IL1RN IL2RA IQCN IRF4 ITGA1 ITM2C JUN JUNB JUND KLRB1 KLRC1 KLRC4-KLRK1 KLRD1 KLRF1 KLRK1 KPNA2 KRT18 LAG3 LDLRAD4 LEF1 LMNA LRRN3 LTB MAFF MAL MAP3K8 MCL1 MKI67 MT-ND3 MT2A MYADM MYO7A NAMPT NEU1 NFKBIA NKG7 NOP53 NR4A1 NR4A2 NR4A3 NUSAP1 OASL PDCD1 PDE4B PDE4D PECAM1 PFKFB3 PHLDA1 PIK3AP1 PLEK PLK2 PLK3 PMAIP1 PPP1R15A PRF1 PRSS23 PTGER4 RASGEF1B REL RGCC RGS1 RGS16 RGS2 RNASE1 RPL10A RPL11 RPL26 RPL37A RPS12 RPS4Y1 RRM2 S100A8 S100A9 S100B S1PR5 SAMSN1 SC5D SDC4 SELL SGK1 SIPA1 SKIL SLAMF7 SLC1A4 SLC1A5 SLC2A3 SLC38A2 SLC40A1 SLC7A5 SLFN11 SMAD7 SOCS3 SPARC SPP1 SRGN TCF7 TENT5C THBS1 TMEM259 TNF TNFAIP3 TNFRSF4 TNFRSF9 TNFSF9 TOP2A TRABD2A TUBB2A TUBB4B TXNIP UAP1 UBE2S VCAM1 VPS37B XCL1 XCL2 YBX3 YPEL5 ZBTB16 ZC3H12A ZEB2 ZFP36 ZFP36L2 ZNF165 ZNF331 ZNF683
Column: 43018_2023_566_MOESM2_ESM.xlsx-2A-Unnamed_1
Caption: RNA and protein expression at the single-cell and bulk population levels (Extended Data Fig. **1a**)  Supplementary Tables 1–5

Genes (134): A2M AGR2 APOD AQP4 ASAH1 ASPH AZGP1 BCAN BCAS1 C1S CADM2 CCN1 CD63 CD9 CDH1 CDK2AP1 CEACAM6 CHI3L1 CKB CLDN4 CLIC4 CLU CNN3 CNP COL1A1 COL1A2 COL3A1 CPE CRYAB CST3 CTNNA1 DBI DCN DHCR24 DNER DPYSL2 DSP DST EGFR EGR1 ELF3 EPCAM ERBB2 ERRFI1 ETV1 FEZ1 FGG FGL1 FHL1 FN1 GFAP GPM6A GPM6B GPRC5A GRIA2 GSN GSTP1 HES6 HSPA6 HSPB1 IFI27 IFITM3 IGFBP7 ITGB8 KRT18 KRT19 KRT7 KRT8 LAPTM4B LGALS3BP MAL2 MAP1B MAP2 MARCKS MARCKSL1 MBP MGP MGST1 MT-ND1 MT3 MUCL1 NCAM1 NDRG2 NFIA NRCAM OLIG1 PCDH9 PDGFRA PFN2 PGC PHLDA1 PHYHIPL PLEKHB1 PLP1 PMP2 PPP1R1B PTN PTPRZ1 QKI RAB31 RNASE1 S100B SCD SCD5 SERPINA1 SFTPA1 SFTPA2 SFTPB SGK1 SLAIN1 SLC1A3 SLC39A6 SLC44A1 SOX4 SPARC SPARCL1 SPP1 SYT11 TCF12 TCF4 TF TFF3 TIMP1 TM4SF1 TRIB1 TSC22D1 TSPAN13 TSPAN3 TSPAN7 TUBA1A UGDH VCAN VEGFA WFDC2
Column: 43018_2023_566_MOESM2_ESM.xlsx-5B-Unnamed_1
Caption: RNA and protein expression at the single-cell and bulk population levels (Extended Data Fig. **1a**)  Supplementary Tables 1–5

Genes (14): AREG CCL3 CCL4 CCL4L2 CD7 CTLA4 CXCL13 DUSP4 GAPDH GZMB IFNG LAG3 RGS1 TIGIT
Column: 43018_2023_566_MOESM4_ESM.xlsx-Figure_2e-Unnamed_0

Paper: PMC10293012
